Paper: PMC4324439 (part 4 of 5)
Source: Rummagene, which extracts columns of genes from supplementary tables. Genes are given as human symbols even where the study used another organism, and not in the table's order.

Column: pr501005v_si_003.xlsx-HERC2_Fragment_1_Exp3_peptide-Unnamed_11
Caption: pr501005v_si_003.xlsx
Genes (726): KIF5B, ILF2, CDK4, NF1, GTF3C1, ESYT2, RPS9, DYNC1I2, MSI1, GTF3C2, SLC25A5, SDF2L1, TECR, RPL9, CCT6A, NUP210, SLC25A12, CALM1, QSOX2, RPS26, FLG2, SLC25A18, POLR2B, GPN1, TUBA1C, MRPL18, POLRMT, GRWD1, COMMD8, DNAJB2, RPLP1, GLUD1, NCOA4, PSMB2, CBX3, ETFA, DHX15, USP16, AP3M1, TIMM44, GIGYF2, PSMA4, RPL18, TARS1, SF3B2, CALCA, RPL21, RPL8, CSDE1, SLC16A1, TUBA4B, ZC3H3, CALU, VDAC3, PPP6R1, ESPL1, FANCI, SV2A, DIPK1B, HS2ST1, NUDC, RPL27, COMMD3, HLA-C, CSE1L, RPL29, NONO, EEF2, NCLN, PPP2CB, DHRS7B, RPS18, HSPD1, AGO2, RRBP1, IARS1, STAU1, RAB2A, RNF31, LMNB1, RPL35, AGO1, NDUFA5, RFC2, SEC61B, HAX1, RPS5, HNRNPH3, LRRC41, H1-4, KARS1, MCM7, PTPMT1, CAND1, KRT14, NEU1, SF3B3, TCEAL4, ZNF430, TCP11L1, NEURL4, TMPO, TCP1, ACTB, PSMC3, CISD1, RPS14, DNAJC7, PIK3C2A, RPL15, NEMF, AKAP8L, NME1, IPO8, FDFT1, TXN, NUP85, COPB1, LARS1, PABPC1, RCN1, SEC16A, XPO5, P4HA1, STK26, NPM1, DERL2, CUL3, TTC27, HSD17B10, SMG5, S100A9, CCT8, HNRNPD, CIAO2B, YME1L1, CCDC47, DNAJC10, SDHA, STUB1, COX5A, RPS21, TMEM165, SLC25A3, MIMS1, RPS27, PPIA, PGAM5, RPS8, HNRNPA2B1, TAP2, MORF4L2, RPL7, PRPF8, RPL32, MELK, KTN1, YWHAZ, TRMU, GRB10, COMMD1, CEP170, CRKL, GAPDH, KIF20A, KRT19, EIF3C, IGF2BP3, WWOX, WDR81, POTEF, GTF3C5, RPL37A, AIMP2, CCT3, CANX, TUBB1, DNAJB6, DYNC1H1, CAD, NUP188, DPM1, SF3B1, NCOA1, ELP6, DDOST, CEP97, CKAP4, HNRNPAB, DDX21, DMXL1, TCOF1, RBM14, RBBP7, SSR4, HSDL2, STRAP, TRIP13, CTNND1, AP2B1, FAHD2A, VPS4B, SYNRG, RPL17, ATP5F1B, RNGTT, PRDX1, ATXN10, CORO1C, STX17, PSMD11, DDB1, POLR2H, SLX1B, HADHA, SLC25A21, ISCA1, ZNF655, NUCLEOLIN, ECH1, RPS20, SLC18B1, DNAJA3, RPL31, BAG2, GEMIN4, QPCTL, GNAI3, COMMD2, HIGD1A, MICOS13, MOGS, DNAJC11, EPRS1, ZBTB5, CLTCL1, ARHGEF28, CCDC22, DLD, AKAP8, GART, PSMD6, HSPA9, PAICS, KRT10, RPL13A, MCM3, PRKDC, FLNA, RCN2, C17orf75, FASN, NDUFS1, CLN6, ATP6V1H, SMC4, XPOT, PNO1, PGRMC1, IGF2BP1, KRT16, SLC27A2, MMS19, IRAK1, SDF4, PSMB1, CCT4, VCP, LAMC1, RBFOX2, RPL36, FBXO9, MTHFD1, TUT4, YAE1, MUS81, GNAI2, UBR5, RPS13, SEC22B, HDAC2, TBK1, PPP2R2A, CDK8, PRSS1, YBX1, HNRNPR, RRM1, RANBP2, TIMM21, PSMB4, HNRNPA1, DNAJC19, SNRPF, MRPS21, SLC25A10, IRS4, PLRG1, SLC25A1, LRPPRC, RPS28, TJP1, PI4KA, HSPA8, GFM2, TAGLN3, RPL24, HNRNPU, COMMD4, MRPL22, SUGT1, HNRNPK, KDM5A, ELAVL1, DDX6, TYMS, HACD3, U2SURP, ATP2A1, NUP93, ARHGEF5, CLTC, DSP, LMNB2, HUWE1, QPCT, ATAD3A, TUBB2A, EEF1G, HK2, HDLBP, EEF1A1, SEC61A1, PSMD7, LIG3, DDX5, RARS2, TRIP6, TRIM28, HERC1, RPL14, RTCB, NUBPL, ILF3, WDR5, UBB, KRT8, ARF3, PRDX4, MON2, ANKRD13A, EME1, ALDH3A1, ECI2, S100A8, ATP5PF, LGALS3BP, IPO5, TUBB4B, PIGM, PPP1R15A, CACYBP, DARS1, RPL12, RPS15A, VDAC2, TUBB3, COXFA4, HERC2, ATP5MK, TIMM23, ALDH3A2, RAB18, DCAF10, RPS3, TNRC6C, DHX9, PPP2R1A, CDKAL1, CDKN2A, PPP4C, ACTL6A, PSMD4, CCP110, PSMA5, NDUFB11, BRWD3, RPL23A, DDX20, C1QBP, RANGAP1, TRIM21, FARSA, RPS16, CACNB4, PPM1B, CNNM3, HSPB1, POLR1C, TUBAL3, CNP, SAMHD1, RPL10A, SLC1A5, GLB1L2, KHSRP, TSLIG3A, VIM, CHCHD3, TTN, CAPZB, LARP1, FUS, SMC1A, ATP5F1A, PTPN9, GAK, MCCC2, AKAP13, YTHDF2, HSPA2, RAF1, MAGED2, UQCRC2, RAB14, UBE2O, PABPC4, ATP2A2, CNIH4, PSMA1, IGF2R, HSD17B12, MAD2L1, RBFOX3, ABCB7, MCM5, SSBP1, TMX3, SFPQ, LACTB, RPS24, SUCLA2, SFXN3, RPS4X, ABCD3, GRB7, SFXN1, TRAFD1, EIF3E, RPS23, MAP7D1, DNAJC16, MCM3AP, HLA-A, SNRPB, RGPD3, HSP90AB1, WDR77, MYBBP1A, PHB2, PLOD1, ATAD3B, SMC2, SLC25A13, TNRC6A, PRKAR1A, EIF3B, PFDN2, NUP107, IMMT, TNRC6B, NUP155, GPX1, SLC25A6, SCAMP3, SLC25A11, DNAJA1, MSH6, AUP1, KIRREL1, CUL7, PCMT1, SARS2, DNAJA2, GRB2, FAU, DDX3X, PSMA3, RPLP2, UNC45A, GGT7, SIMC1, NOP2, ELP1, TRMT10C, PARP1, RPL13, PSMA2, HNRNPF, HLA-B, EMD, DAZAP1, NLRP9, RPL23, HSPA5, ALDH18A1, PSMD2, AURKB, MAP1B, RPL3, HLA-E, MTHFD2, EEF1B2, H4C1, RPL22, PREB, TYSND1, RUVBL1, PSMC2, ATP2B1, PSMC4, ATP1A1, UQCRQ, RPS27L, RNPS1, GTF3C4, CCT5, C4orf46, RPL6, PSMC1, SKP1, RPL18A, HSPA4L, ZNG1B, UBAP2L, FAR1, MRPL37, RPL19, RNMT, HNRNPDL, RBM39, HOOK3, RAB7A, TMEM33, LTN1, PSMA7, HNRNPM, YBX3, EIF3D, SMARCD1, POLD3, RPS7, H1-10, PSMD1, EFTUD2, LGALS7, RBM8A, ZNG1F, DSC3, UBE3C, HSPA6, SHPRH, SFXN4, VDAC1, NDUFAF4, TUBB, WDR91, SLC27A4, PCYOX1, PCDHGA12, PSMD13, TIMM50, TUBA1B, ACSL4, LANCL2, VRK2, MAP9, RUVBL2, TOMM22, RPS6, NUP205, SNRNP200, GCN1, DDX39A, PFKP, RPL10, PSMC5, ARMC6, KIF11, RAB21, HNRNPUL1, HK1, RPLP0, PSMD12, ACTR1A, INTS2, SSR1, UMPS, PABPC5, RPL7A, PCIF1, AHCY, FARSB, DYNC1LI1, NDUFS7, PTGR3, PLOD3, DDX17, BAG4, PEX19, KIAA1217, CLU, GBF1, ZNF638, RAB11A, COPA, CNN3, TPP1, WNK1, TUBB6, RPS10, KRT1, IARS2, HNRNPA3, P4HB, NAP1L1, DSTN, CPT1A, BSG, HSPA4, ITM2C, RRM2, ATP5MF, ACLY, RPS3A, RARS1, CDC42EP1, PCNA, MGST1, FAF2, TBL2, EIF3I, FBL, XPO1, CCDC186, PNPT1, ARPC1A, MOV10, ALYREF, CDC25C, PELP1, GPRASP2, SFXN2, DNAJB11, PCBP3, GRIPAP1, PAF1, HSPA1A, PHGDH, ABCB6, YTHDC2, RPL5, SRPRB, PSMB5, KPNB1, RPL4, HNRNPH1, P4HA2, HSP90AA1, FKBP8, MAN1B1, TFG, RHBDD2, RAN, SLC1A3, RPSA, ELMO2, RPL38, PIP4P1, ALDH16A1, PSMB3, GNAS, AIFM1, KPNA2, NAP1L4, ACSL3, RPS2, COG6, NCAPD3, GUSB, HSPH1, LANCL1, EPHA7, KRT6A, LDHB, SLC2A1, CNOT1, SLC25A4, CDC42SE2, RPS25, HEATR1, LAS1L, PRDX2, PSMA6, HADHB, CDC45, RPL27A, SNRPE, PSMB6, DNAJB12, PSMD3, SNRPD3, KRT18, NUP133, CDIPT, SLC3A2, ATAD3C, SEC13, UHMK1, TIMM17B, PSMC6, ARL1, HAT1, SDHB, CRYGC, APOB

Column: pr501005v_si_003.xlsx-HERC2_Fragment_1_Exp4_protein-Unnamed_1
Caption: pr501005v_si_003.xlsx
Genes (680): RBM14, RPL8, MAGED1, FKBP8, EIF3B, FUS, AFG3L2, CDK4, ILF2, TRIM21, EIF3I, YWHAB, EPHA7, GLUD1, MPDU1, HNRNPH1, ATP5MF, TUBA1A, RPS7, WDFY3, TNRC6A, ALDOA, RPS18, RRBP1, MICOS13, RPL10, DLD, CARM1, TMEM33, XPO1, NME1, PSMC6, PGRMC1, HSPA9, EEF1A1, RCE1, TMPO, RANBP2, RCN1, RPSA, ARL6IP6, SLC1A5, PRPF19, LMNB1, NUDC, ALDH18A1, RARS1, RPLP0, HK1, NUP85, ARHGEF5, AIFM1, RPL15, ATP5F1A, HNRNPA2B1, HOOK1, KRT19, SRPRB, RPL10A, HSP90AB1, NME7, EEF1D, PSMD13, TRIR, SUCLA2, PIK3R1, KRT5, RPL23, BAG2, YME1L1, RPL17, SLC2A1, SSR3, MAGED2, GPX1, PSMB3, PSMB1, SPNS1, P4HB, RPS2, LRPPRC, MTHFD1, NCDN, SF3B3, PEG10, SNRPF, DDX3X, TXN, VIM, SGCB, UPF1, CALCA, ZBTB5, GFPT1, HLA-A, H1-4, ATP5F1B, CEP104, PSMA3, PSMC3, RPS14, SEC16A, KRT10, ESYT2, NDUFS3, SMN1, RPLP2, SKP1, CNNM3, UBE3C, MAP1B, SHTN1, PPP1R15A, USP11, SLC16A1, RPS21, PSMD8, LRRC1, TNRC6C, PSMB2, NDUFA5, PDXK, RPS9, NEURL4, KRT75, GIGYF2, GLB1L2, KRT1, UBB, PRELID2, AP1S1, NAP1L1, TYSND1, NUBP2, NUP155, PSMA7, XPO7, MYO6, SLC25A13, EPRS1, UNC45A, NUP133, DERL2, KDM1A, COPG2, FANCD2, HSPA6, NFX1, TBK1, TIMM50, RBM39, ITPKC, EMC1, SFXN3, PSMA4, EIF3D, RPL7A, DYNLT1, ATP5PF, MCM7, PRPF8, RPL13A, AAAS, TUBAL3, UBE2O, UQCC5, SLC38A10, SNX9, GEMIN5, EEF1G, GPX8, HAT1, PRDX3, SPARCL1, CHCHD3, RARS2, AGPS, GRB2, GEMIN4, FASN, HNRNPA3, DNAJC16, COMMD2, SIX1, PSMD11, ATP6V1A, KIF20A, ECI2, DNAJA2, NEFL, AKAP8L, TTC27, KRT9, CKAP4, ACTB, KRT18, VRK2, SMC2, FASTKD5, SCARB1, PGAM5, DHRS7B, SEC22B, PNO1, CHTF18, HNRNPR, TELO2, NPM1, PSMA2, HNRNPH3, RICTOR, NUCLEOLIN, TIMM21, RPN1, MYBBP1A, TNRC6B, ESPL1, ARAP3, FAR1, TUBB6, COMMD4, HSPA1L, HLA-E, CACYBP, FLNA, PSMD7, XPOT, TAF15, HSDL2, GTF3C4, CEP97, SLC1A3, PAF1, NEB, RAB2A, MON2, DNAJA3, MYO18A, TRPM6, CCT5, PTDSS1, RPL12, RPS6, HLA-C, RPS3, CAPZB, CRKL, YWHAZ, EIF4A1, PRKDC, UGGT1, DCAF8, SLC25A6, NDUFA11, DHX9, RADX, SLC25A21, PRKAR1A, PSMA1, TRIM65, UBE2I, TOMM22, YBX1, PSMB4, HAX1, GRIPAP1, KIDINS220, TUBB, TOMM20, TARBP1, PREB, PLOD3, COPB1, SNRNP70, DSP, MCM5, NME3, HACD3, RANGAP1, LMAN2, GK, SNRPB, PCMT1, PANK4, HNRNPF, PRDX4, SAMD11, DHCR24, SPINT2, LYZ, RPS24, KRT8, CCDC22, DHX15, PSMD12, CCNDBP1, IRX6, CLTC, IFT56, NCOA1, IDH3B, TIMM23, TUBB4B, PABPC1, IGF2BP1, TUBA1C, HSPH1, SLC39A3, COMMD3, FANCI, SLC35G2, PKM, RPS10, DDX39A, CAND1, IPO8, RPS3A, C1QBP, RPL31, IMMT, YTHDF2, ATP2C1, BAG4, CCT7, VPS51, CAD, CCDC47, PRDX1, CCP110, LMNB2, PSMC5, CPT1A, MYL6B, MDN1, UBAP2L, SSBP1, DDB1, SPAG5, AHCY, RPL5, NCOA4, HSD17B12, NUP107, TASOR, RAB3GAP1, ZNG1A, RPL28, GTF3C1, WDR91, RPS17, ARF4, PSMC1, RPL9, PPP6C, APP, WASHC2A, CCT3, GNAI3, MRPS26, ATP2A2, SLC25A10, MLF2, PSMD6, ISG20L2, WDR26, IKBIP, CSTB, HOOK3, SBSN, ABCB7, COMMD8, RPL23A, HADHA, DIPK1B, CLN6, RPS13, PHB2, FRAS1, NEMF, HNRNPAB, AURKB, ARV1, CLU, HNRNPUL1, YWHAQ, RPL19, ISYNA1, ATP2B1, ELOC, STAU1, KCTD12, SMC1A, SEC13, UQCRC2, ELP1, SEC61A1, DDX24, RPL38, PCNA, EVI5L, DNAJA1, DDX17, ZNF407, RPN2, WWOX, GRB7, RPL14, SLC25A4, UBR5, NDUFS1, CYC1, DNAJB11, HSP90AA1, KRT2, YPEL5, ATP5PB, PPP2CB, PARP3, KDELR1, ERAL1, PSMD14, DCTPP1, IRAK1, RPS25, EPPK1, CDKAL1, EIF3C, ALDH3A2, HNRNPU, CCT8, CNNM2, EIF3E, PSMB6, RPS23, UBA1, DYNC1H1, HNRNPA1, TRABD, SKA1, DDX20, LGALS3BP, MCM3AP, POLR2H, PRMT5, PNKD, TPP1, CDIPT, EIF3A, AP5B1, MTHFD2, CISD1, TRAP1, MAP7D1, PSMC4, HSPA2, ACLY, KHSRP, ISCA2, WDR81, CUBN, SSR4, CDK1, CSTA, YWHAE, LTN1, DAZAP1, HNRNPK, PARP1, SFXN4, CCDC186, LAS1L, PABPC4, H1-10, HACL2, HSPA5, ATP1A1, HEATR6, PSMA6, H1-7, HSPA1A, IRS4, NCAPD3, TMX3, FARSA, SLC27A2, QPCT, RNGTT, TMEM165, MYH9, COMMD1, QSOX2, KDELR2, RPL3, HSPA8, CDKN2A, PSMD4, LARS1, FTSJ1, MGST3, ABCD3, EMD, HLA-DQB1, ARL1, THTPA, CHCHD4, PEX19, TUBB2A, SLC25A3, NEU1, DLST, DPM1, SLC25A19, QPCTL, CCT4, ATP5F1C, BSG, PI4KA, AUP1, SSR1, HP1BP3, HNRNPC, RBBP4, CNP, ASPH, PFKP, RPS4X, HPS6, CCDC88C, MT-CO2, RPL30, MOV10, KIRREL1, PSMB7, MAN1B1, ILF3, TSLIG3B, RPL22, DYNC1LI1, SACK1H, KRT72, COPS4, TARS2, KIF5B, DNAJB12, SARS2, KIAA1217, GART, SDF4, NDUFS7, GTF3C3, CDC42SE2, ACTA2, PPP1CC, RPL24, RPL7, MCM3, KIF7, RPL6, IGF2R, LDHB, RNASEL, RCN2, HSPB1, SDHA, LARP1B, STRAP, RPL21, NUP93, NFXL1, AP2B1, DNAJC10, SLC25A1, EIF3L, TM9SF1, PHGDH, RPL18, PSMB5, TCP1, NUBPL, FBXL12, RPS8, AGK, PEX1, SCAMP3, MT-ND5, EIF3G, COPA, HIGD1A, DARS1, GNL3, PSMC2, PSMD2, PSMA5, SLC25A11, RHBDD2, SLC25A5, AHSA1, DNAJB6, FSIP2, HNRNPM, RPS15A, HERC5, HERC1, OSGEP, KPNB1, EI24, SLC25A12, USP9X, IARS1, UBXN8, KTN1, EEF2, H2AC4, MUS81, TRIP13, DNAJB2, EME1, DOCK7, EEF1B2, TECR, KPNA2, IPO7, PNPT1, TFG, PCSK6, DHCR7, UBE2J1, RPS27, HRNR, ATAD3A, CDC42EP1, PCBP2, SMC3, CSRP2, ACSL3, ECH1, RRM2, RAN, UCK2, RPL4, CNOT1, HERC2, RPL13, SFXN1, HSPD1, NUP188, SNAP47, HNRNPH2, TTN, POLR1B, SV2A, TARS1, CANX, ARMCX5, VDAC2, DDX6, FDFT1, PSMD1, UBAC2, MSH6, SLC25A22, SLC3A2, DYNLL1, IPO5, ESRP2, ACTN3, CORO1C, TYMS, RBMXL2, GARIN4, ETFA, QDPR, LRMDA, RUVBL2, MDC1, PSMD3, ARNT, GCN1, TRAFD1, PCYOX1

Column: pr501005v_si_003.xlsx-HERC2_Fragment_1_Exp4_peptide-Unnamed_11
Caption: pr501005v_si_003.xlsx
Genes (704): DHRS7B, IPO8, ELP1, NAP1L1, SLC25A13, SMC3, CCT5, HNRNPC, KCTD12, EMC1, COMMD8, HSPA1L, ARL6IP6, FRAS1, CDIPT, PARP1, PPP6C, HNRNPA3, RAB2A, CSTB, SKA1, PSMD11, YPEL5, QPCTL, SDF4, UPF1, ITPKC, RPL5, AGPS, PCMT1, SLC25A11, HERC2, XPO7, PFKP, RPL30, YTHDF2, WASHC2A, TCP1, EME1, NUP133, FANCI, MRPS26, SLC25A19, DCTPP1, XPO1, CLTC, RPL7, TRAP1, DCAF8, RHBDD2, FLNA, GPX1, TNRC6B, DNAJB6, PSMC3, RPL15, ZNG1F, YBX1, TRIR, DYNLT1, ARF4, TMEM33, TMX3, IRX6, C1QBP, ISCA2, SUCLA2, CALCA, XPOT, RPL23, SLC25A21, TMPO, RPN1, MCM7, ZNF407, PCBP3, USP9Y, NME7, MYBBP1A, MAP7D1, PSMA5, GK, ABCD3, FARSA, MLF2, ALDH3A2, EEF2, TSLIG3B, QSOX2, PSMB5, HNRNPF, CDC42EP1, PSMD4, ARL1, FANCD2, RBBP4, RPL10, LDHB, ACTB, RCN1, PSMA6, QDPR, TXN, NEB, DNAJB11, RPS2, KDELR2, NDUFA5, AP5B1, NDUFS1, TUBB4B, PSMA3, BSG, CCDC186, IGF2R, EIF3B, PSMC5, ARMCX5, MSH6, SLC25A18, KRT6B, NFXL1, DDB1, GTF3C1, PSMD14, AGK, EEF1D, CAD, CARM1, GEMIN4, RPL10A, MDC1, RPS9, KPNA2, NUDC, NME1, PGRMC1, DNAJA1, KRT8, FAR1, PSMD6, PRKDC, OSGEP, CANX, HSPA2, APP, GTF3C3, GFPT1, HSPA6, COPG2, RPS3A, SLC16A1, RBM39, ATP5F1B, PRPF8, EEF1B2, ARNT, TFG, HSPH1, PGAM5, RICTOR, HSPA9, ATP5PF, CDKAL1, GRB2, TIMM21, POLR2H, MON2, EIF3I, CLN6, PSMD3, SLC3A2, NUP188, LRMDA, SPNS1, ALDOA, UBB, EVI5L, DDX39A, SSR3, PEX19, CKAP4, TIMM50, NDUFS3, AP2B1, LRRC1, ATP2A1, ATP5F1C, RPL3, CCP110, RANGAP1, VPS51, HNRNPA1, NUP107, DNAJA3, HPS6, KRT9, USP9X, MTHFD1, CRKL, RPL22, EIF3E, SLC35G2, WDFY3, DHCR7, SPINT2, GRIPAP1, PRMT5, ILF3, PCNA, DDX6, COMMD1, PSMD7, NUCLEOLIN, TNRC6C, ATP5F1A, RPL13, SLC25A5, IMMT, FKBP8, RPL38, SLC25A10, HAX1, RBM14, NDUFA11, PSMC1, COMMD4, SV2A, RPS10, SLC25A3, RPL4, MTHFD2, NDUFS7, CCT3, RPS21, SLC1A5, PSMC2, KRT75, KRT3, CAPZB, RARS2, FSIP2, YME1L1, AAAS, RBMXL2, EMD, SLC1A3, ARAP3, RPS24, TOMM22, TUBB, HK1, H1-10, RRM2, RPL7A, PSMD8, RPS8, EEF1A1, SFXN4, CDKN2A, DNAJC10, KRT2, COMMD2, UNC45A, TASOR, AUP1, TYSND1, EIF4A1, DNAJB2, COMMD3, KRT10, NCOA1, PPP2CB, RPLP0, IGF2BP1, TOMM20, CCT8, ECH1, MYO18A, RANBP2, GRB7, RPL24, WDR91, PRDX4, CNP, GLB1L2, CCT7, LRPPRC, SEC16A, ATAD3B, NCOA4, DOCK7, SNRNP70, STAU1, MYO6, STRAP, ESRP2, UBAP2L, PRDX1, GIGYF2, KRT14, SSR4, PRKAR1A, TUBB3, RPS7, ACLY, HNRNPA2B1, HEATR6, RADX, PNPT1, FBXL12, ECI2, PDXK, MUS81, RPN2, GEMIN5, PRELID2, PIK3R2, TRABD, RPL28, QPCT, ATAD3A, NUP155, HSD17B12, CNOT1, RPS15A, SMN1, LTN1, RAB3GAP1, CCT4, CNNM3, TUBAL3, PPP1CC, CLTCL1, PHGDH, THTPA, PI4KA, WWOX, DNAJB12, SACK1H, RPS25, RNASEL, FDFT1, TUBB6, GNAI3, MCM5, RPL19, RPL31, AP1S1, CHCHD3, UBXN8, HIGD1A, GCN1, CSTA, RPL21, HNRNPK, CHTF18, POTEF, WDR81, HSP90AA1, CEP104, GARIN4, YWHAZ, HERC5, ARV1, MT-CO2, TTN, PSMA4, ATP5PB, MAGED1, KRT72, UBAC2, LGALS3BP, TUBA3C, PNKD, SLC27A2, SLC2A1, HOOK1, CDK4, HSPD1, RUVBL2, PHB2, SCAMP3, PSMB1, PCSK6, ETFA, GNAS, SHTN1, MAP1B, HACL2, SMC2, SNX9, PSMB6, HNRNPH3, RNGTT, KRT19, HADHA, COPB1, AHCY, KIF7, BAG4, CSRP2, NEURL4, AHSA1, AFG3L2, DIPK1B, PSMB3, EPHA7, DHCR24, IFT56, P4HB, RPS14, SFXN3, IRAK1, EEF1G, MGST3, KRT1, SLC25A22, EIF3C, MYL6B, FASN, TYMS, SPAG5, PEG10, RPL14, ATP2B1, DERL2, KDM1A, SPARCL1, SKP1, IPO5, IDH3B, AIFM1, SSBP1, PPP1R15A, PCYOX1, UBA1, TELO2, TECR, TNRC6A, HSDL2, TRAFD1, TIMM23, DHX9, NEMF, CCDC88C, NUP85, KRT18, ATP5MF, FTSJ1, DLST, SARS2, DYNC1LI1, HSPA8, RPS4Y1, SBSN, IRS4, GLUD1, MPDU1, EPPK1, UQCC5, YWHAB, HLA-C, CLU, CORO1C, HAT1, AKAP8L, RPS13, GART, KIRREL1, ALDH18A1, DYNLL1, FASTKD5, MOV10, SLC25A1, RPS4X, ATAD3C, DSP, PANK4, SCARB1, UCK2, SEC61A1, GTF3C4, TUBB2A, EI24, NUP93, PKM, ATP2A2, DAZAP1, KIAA1217, EIF3G, EIF3D, H1-4, VIM, HSPA5, HLA-E, PSMD1, RCE1, ATP2C1, WDR26, GNL3, DDX3X, PSMA1, ACTN3, RRBP1, UBE3C, ACSL4, RPL6, PCBP2, RCN2, ACSL3, RGPD3, PTDSS1, ILF2, PSMB4, RPL17, VRK2, SNRPF, MCM3AP, RPLP1, LARP1B, UBR5, RPS23, TARS1, RPLP2, UBE2O, RPL9, HNRNPH1, SLC25A12, MDN1, ISYNA1, KPNB1, HRNR, COPS4, DNAJC16, SEC22B, PSMC6, NEFL, TM9SF1, PREB, SEC13, SIX1, PABPC4, NCAPD3, PSMA7, HOOK3, HNRNPAB, TUBA1C, ESYT2, PSMB2, H1-7, MAGED2, TMEM165, RPS17, SFXN1, RPL8, FUS, LMNB1, DARS1, NEU1, IKBIP, HLA-A, UBE2I, CAND1, DDX17, KIF5B, SF3B3, RPS6, RPL12, HP1BP3, EIF3L, SLC38A10, SLC25A4, CCNDBP1, CUBN, PNO1, EIF4A3, TAF15, NME3, COPA, CACYBP, SGCB, UQCRC2, TTC27, MICOS13, H2AC4, IARS1, HSP90AB1, RPL13A, PSMD12, EIF3A, DDX20, HNRNPU, RPS27, LYZ, HSPA1A, SNRPB, ZNG1B, NUBPL, PSMA2, IPO7, TRIM21, YWHAE, NCDN, NPM1, HERC1, CCDC47, PAF1, RPSA, ALDH3A1, EPRS1, TUBA1B, HSPB1, PIK3R1, CCDC22, TARS2, UBE2J1, BAG2, NFX1, DYNC1H1, RAN, RPL18, KHSRP, HLA-B, LAS1L, LMNB2, LARS1, SNAP47, CISD1, ASPH, KDELR1, SAMD11, PARP3, SLC25A6, ELOC, KTN1, GPX8, TPP1, PSMD2, MCM3, RPS3, PRPF19, MT-ND5, CNNM2, ZBTB5, ACTA2, SDHA, TARBP1, PEX1, HNRNPUL1, TBK1, POLR1B, TRIM65, SLC39A3, YWHAQ, YBX3, DDX24, ARHGEF5, CDC42SE2, ABCB7, CHCHD4, MYH9, HNRNPM, DPM1, SMC1A, HNRNPR, RARS1, CDK1, HACD3, ATP6V1A, PSMC4, KIF20A, HLA-DQB1, RPS18, DLD, DNAJA2, ERAL1, TRIP13, VDAC2, ESPL1, SSR1, SRPRB, NUBP2, PRDX3, PSMD13, LMAN2, ATP1A1, ISG20L2, USP11, MAN1B1, AURKB, DHX15, PABPC1, HNRNPH2, PLOD3, UGGT1, RPL23A, CPT1A, CYC1, TRPM6, PSMB7, KRT5, CEP97, KIDINS220

Column: pr501005v_si_005.xlsx-HERC2_Fragment_3_Exp1_protein-Unnamed_1
Caption: pr501005v_si_005.xlsx
Genes (447): RINT1, DDX1, RPL27A, RPS6, DLST, KRT10, SRPRB, PRKDC, AIMP1, HACD3, RUVBL2, RPL38, NEFL, RPS3, TTC13, SMARCA4, SERBP1, HSP90AB1, XPO5, MAGI1, PSMD7, RANBP2, ATAD3A, YAE1, GART, CIB1, PCM1, KIF21A, RARS1, TUBB2B, BICD2, PPM1G, HERC2, ETAA1, RPS8, HNRNPK, SPTBN1, DHX9, MAVS, TIMM23, PRKAR1A, MEA1, RPS9, RPN1, PSMA4, RAP2C, AHCTF1, SLC25A3, NUCLEOLIN, SEC22B, DNAJC7, CAPRIN1, HAT1, SMARCC2, PSMA1, RPL7A, FKBP8, FTH1, PSMA2, POLR3A, QSOX2, RTCB, PRAF2, COPA, USP9X, JUP, RPL3, FNDC3A, GALK1, TAF15, DTNA, VDAC3, RAN, RPS18, PGAM1, PSMC6, TIFAB, TTN, PTPRQ, PSMD11, SEC24A, RPS26, RTRAF, KRT9, PHKB, TMX3, HNRNPC, EPRS1, HSPA5, RBM14, IMMT, DDX3X, SEC23IP, SLC25A11, ACSL4, DNAJA1, RPA1, RPS2, PSMA3, RPS15A, ALDH16A1, POLR2E, PSEN2, RPS4X, RPL18, MYO19, HNRNPA1, SLC25A6, PSMB7, SEC24C, PSMB6, NUP133, SSB, WDR82, ECH1, NFKB1, ZNF93, CHN1, HNRNPH3, COPG1, DPM1, BIRC6, GNAI3, EWSR1, AHCY, PSMD8, NISCH, USP34, RPL23, TUFM, RPS3A, NACA, MAP1B, WDR6, COPB2, NAIF1, RUVBL1, KRT14, SNRNP70, PSMA7, BDP1, SCAMP3, FASN, HSD17B10, LGALS3BP, HSPA4L, PSMC2, ATP1A1, SMN1, ACTL6A, TUBB6, RPL24, RPL10, PPP2R1A, PSMD1, LBR, RPLP2, PSMD13, DNAJB12, LMNB1, MSH2, TUBB4B, ATXN2L, PPM1B, LMNA, SF3B3, HSPA9, ATP4A, SSR1, SLC25A13, UGGT1, DDX17, DNAJB6, PSMD2, HUWE1, HSP90AA1, TUBB, DERA, EEF1B2, PCBP3, GNAI1, CAD, PABPC1, RCN2, ALDH3A2, RPS14, RPL23A, PSMA5, DARS1, GRWD1, TFG, TNFAIP1, IARS1, COPG2, KRT1, TXN, SEC16A, HNRNPM, KARS1, HNRNPU, SDHA, CSH1, RPSA, PSMA6, SPTAN1, RPL5, HNRNPDL, H2AC4, AGO2, LARS1, PUS1, SLC16A1, EPPK1, SLC3A2, MYO1B, ACBD3, CACYBP, TRAP1, HSPH1, TUBA1B, SNAP23, KPNA2, RBBP7, DDX6, TUBA1C, SLC25A5, CUL3, PCMT1, KRT5, ATP5F1A, UBR4, PSMC4, TIMM50, HSPA6, RAB18, IRS4, SRPRA, PSMC1, RPL11, RPS24, HLA-C, CCDC47, TARDBP, HNRNPA0, CACNA1G, CSDE1, ERLIN1, COPB1, UBR5, KRT72, DDOST, CEP97, CKAP4, HSPA1A, NUP210, LMNB2, RPLP0, DHRS7B, RPL17, ITPR3, KEAP1, PSMC5, AHSA1, TMED10, KRT16, YME1L1, AHNAK2, HNRNPA3, QPCT, SLC25A1, PSMB1, PRPF8, PCNA, RPL12, FLNA, KRT8, TNRC6B, HSPA4, CANX, DCD, RPL19, KRT75, XRN2, NAP1L1, HSDL2, SEC23A, SSR4, DDX39A, ARCN1, PSMB3, LACTB, APBB3, ATP5F1B, HSPA8, RPN2, HNRNPAB, SNX9, PSMB4, KRT2, HM13, SSBP1, TRIM28, RPS27L, ACTB, HLA-E, DSC3, NEK11, PSMD3, P4HB, KIAA1217, PSMB2, QPCTL, CDC37, RPL15, FAR1, AIMP2, RPL4, SORT1, PTPN1, C1QBP, YTHDF2, TMPO, GLMN, MAGED2, BSG, CTNNB1, CEP43, PSMB5, DNAJA2, H4C1, EMD, POLR1C, RPS16, MLEC, DSP, LAMC1, HSPD1, PABPC4, CCT5, POLR2A, DNAJC10, RPL27, RPL8, GNA13, TMCO1, PSMD12, HNRNPUL1, TUBA4B, PSMD14, EPCAM, STRAP, MATR3, SDHB, BAG4, EEF2, PRSS3, SLC1A3, SEC23B, ZFR, KHSRP, HSPA1L, DDB1, ECD, EEF1G, GEMIN5, DHX57, CDK3, PDHB, RCOR1, SLC1A5, SLC27A3, CTNNA2, H1-4, DNAH1, UCHL5, MYH9, EEF1A1, PRDX3, HNRNPH1, RPL13, AIFM1, SPTLC1, UBB, UNC45A, RPS27, RPL7, PKM, RAB14, RPA3, PTDSS2, DDX21, COIL, TMEM165, HERC5, RANBP9, ITPR2, SMARCE1, RNMT, DNAJB11, ATP2A2, SMARCA2, SNRPD1, VDAC2, HNRNPD, COPE, YBX1, TSLIG3A, PRDX2, HNRNPA2B1, PPP6R3, TIAL1, SNRNP200, PHB1, RPLP1, HSPA2, PLAA, FTL, USP16, NCOA4, CHCHD3, FUS, OBSL1, RPS23, PSMD4, RPL21, PRDX1, SMARCD3, ORC4, TIA1, SSR3, AGL, CLTC, TNRC6C, DAZAP1, PSMC3, EEF1D, VMA12, GNB1, PGRMC1, CNP, RPS20, LAS1L, PLOD1, TTC27, RAB34, SUGT1, PSMD6

Column: pr501005v_si_005.xlsx-HERC2_Fragment_3_Exp1_peptide-Unnamed_11
Caption: pr501005v_si_005.xlsx
Genes (465): TIFAB, PSMA4, TMPO, POLR1C, UBR5, HSPH1, LARS1, DDX5, MAGI1, TTN, QPCTL, FUS, MYH9, LBR, HSDL2, H1-4, C1QBP, EPPK1, PSMB5, NEFL, TNRC6C, RPA3, SEC24A, SLC25A11, RPA1, EWSR1, PSMD7, DDX6, DDB1, HNRNPDL, PSMB7, PSEN2, PRKAR1A, STRAP, TUBA1B, ATP1A1, NEK11, TRIM28, KPNA2, RPL38, APBB3, NUP210, EEF1G, RPS4X, CAD, PTPRQ, TARDBP, RPS23, AIMP2, DHRS7B, DNAJB11, PPP2R1A, RAP2C, IRS4, FLNA, PSMC3, SMARCE1, TAF15, TMEM165, PSMB6, ZNF93, PSMD14, TIA1, COPG2, TTC13, WDR6, RPLP2, PSMC6, HSPA8, CHN1, COPA, DDX3X, PCM1, HM13, H2AC4, HNRNPU, PRDX1, RPS2, RTRAF, HSPA4, ACTL6A, PSMC1, RPS15A, AHSA1, JUP, SEC24C, PTPN1, TUBB4B, CSDE1, HNRNPH1, LGALS3BP, SCAMP3, RPN2, LAMC1, SLC1A5, RPL3, SF3B3, ZFR, TIMM23, NAIF1, HNRNPM, CCT5, PSMA7, PSMC2, RPL23A, PRDX3, PRAF2, MAP1B, DNAJC10, TIAL1, XRN2, CLTCL1, MYO19, UBR4, HUWE1, YME1L1, CKAP4, SNRPD1, GLMN, TSLIG3A, WDR82, DSG1, CACNA1G, PSMD11, COIL, DARS1, CDK3, SEC22B, SLC25A6, YBX1, HSPA9, HLA-B, MLEC, IARS1, HSPA5, AHNAK2, NUP133, KRT75, PPM1G, PABPC4, SSB, ECH1, SNX9, RBBP7, UGGT1, PLAA, PSMC5, RUVBL2, RAB14, RPL17, ATP5F1B, CANX, DSP, RPL18, HSP90AA1, SLC25A4, RPL7A, TIMM50, ATXN2L, PSMA1, PSMB4, ATP4A, TMCO1, EEF2, RBM14, BIRC6, BICD2, RPN1, PKM, PSMB3, P4HB, PHB1, VDAC2, HNRNPA1, RAB18, TUBA4B, POLR2A, PSMB1, PSMC4, KRT72, TMED10, CCDC47, DSC3, QPCT, ALDH16A1, SSR1, GRWD1, PUS1, RPS16, COPB1, ITPR2, FAR1, HSPA2, TXN, DDX1, RPL11, NAP1L1, HSPA6, DERA, RPL7, COPE, ACSL4, SSR4, SNRNP70, KIF21A, PSMA3, CLTC, SRPRB, ARCN1, RPS3A, SSBP1, CIB1, RPL8, KRT8, NFKB1, PCBP3, POLR3A, KRT10, TNRC6B, ATP5F1A, DHX57, NACA, KHSRP, EMD, GNAI1, ETAA1, HNRNPC, SLC25A1, HNRNPH3, RPLP1, SMARCA2, RPS20, HERC5, SLC25A13, HNRNPUL1, RPS27L, TUBAL3, BSG, POLR2E, PTDSS2, TFG, SLC16A1, AGO2, SMARCA4, GNB1, RPS18, DHX9, DDX17, GNA13, ORC4, HNRNPA3, EEF1B2, SDHA, HLA-E, RANBP9, RPL15, PSMD2, PGAM1, FASN, HACD3, SPTLC1, SMARCC2, COPG1, RCN2, KRT16, PSMD13, HSPD1, RPL5, COPB2, PSMA6, DTNA, AHCTF1, H4C1, PSMD4, RPL4, SLC25A5, SNRNP200, CEP97, RPS8, LMNB2, UNC45A, RPL24, TRAP1, PSMD6, SLC25A12, GNAI3, RAB34, KARS1, RPS6, LMNB1, PRPF8, HNRNPA0, DNAJA1, CNP, SLC27A3, ECD, BDP1, AGL, CSH1, RUVBL1, KRT6B, SSR3, DLST, BAG4, HAT1, KEAP1, DPM1, PGRMC1, DAZAP1, KIAA1217, HNRNPAB, TUBB, USP9Y, PSMA2, USP9X, NUCLEOLIN, NCOA4, USP34, KRT1, MAGED2, ATAD3A, RPL19, RPL27, PHKB, RTCB, SEC23A, YAE1, CUL3, SLC3A2, ALDH3A2, CDC37, YTHDF2, MEA1, PSMD1, ATAD3C, RPL27A, SEC23IP, PSMA5, KRT14, SLC1A3, EEF1A1, TUBB6, TNFAIP1, ACTB, TUBA1C, MSH2, SEC16A, LMNA, GALK1, HSP90AB1, POTEF, SORT1, HSPA4L, RPS24, IMMT, ATP2A1, TMX3, PSMB2, CHCHD3, FTH1, RPSA, HERC2, HNRNPD, DNAJC7, RPL12, SPTAN1, PSMD8, UBB, SPTBN1, TUBB2B, ATP2A2, PDHB, SERBP1, HNRNPA2B1, RPL23, FTL, SNAP23, RBBP4, MYO1B, RPS26, PPP6R3, HSPA1A, RARS1, RAN, RNMT, HSD17B10, PPM1B, SRPRA, DNAJA2, YBX3, TUFM, RPS27, SUGT1, CACYBP, ACBD3, RPS14, SMN1, TTC27, SMARCD3, PSMD12, PABPC1, DDX21, UCHL5, AHCY, RPS9, KRT3, CTNNA2, RPLP0, DNAJB6, NISCH, SEC23B, PRDX2, TUBB3, PRKDC, PSMD3, DCD, FNDC3A, CAPRIN1, AIFM1, HNRNPK, FKBP8, GNA12, RPL10, MATR3, AIMP1, RPS3, VDAC3, LACTB, GART, SLC25A3, HLA-A, RCOR1, DDX39A, XPO5, HSPA1L, PRSS3, RPL13, MAVS, ERLIN1, KRT2, QSOX2, EEF1D, ITPR3, KRT9, RANBP2, SDHB, CTNNB1, DDOST, OBSL1, RINT1, CEP43, PCNA, EPRS1, USP16, RPL21, KRT5, DNAJB12, LAS1L, VMA12, GEMIN5, PLOD1, PCMT1, TUBB2A, DNAH1, EPCAM

Column: pr501005v_si_005.xlsx-HERC2_Fragment_3_Exp2_protein-Unnamed_1
Caption: pr501005v_si_005.xlsx
Genes (237): HSPA9, RUVBL1, RPL6, SF3B3, HSPA5, PSMA5, TRA2B, CLTC, HNRNPM, HNRNPH1, TNRC6B, C1QBP, RPL21, KRT2, RPLP0, AIMP1, RCN2, BAG4, PSMD14, PCBD1, KARS1, COPB2, FUS, PSMB1, SEMG2, HNRNPAB, RPS16, PSMB3, LGALS3BP, RPLP1, UBB, H2BC12, HNRNPA3, RPL32, ILF3, SSBP1, RPL10A, PSMB4, FTL, PSMA3, RPS7, TRAP1, PABPN1, DNAAF10, PRSS1, HACD3, CKAP4, PSMB7, RPS23, LARS1, FKBP8, SUGT1, RPL12, HNRNPC, PSMD7, TIMM50, RPL4, KIFBP, AIFM1, SYNCRIP, RPS6, HSP90AA1, RPSA, HNRNPA2B1, ATP5F1B, SLC25A3, RPL7, QDPR, CACYBP, HSPA8, HNRNPUL1, COPB1, CAD, HNRNPA1, FASN, VCP, COPG1, RPAP3, DSP, ECH1, PSMA7, RPS3, PPP2CB, DARS1, KIAA1217, DNAJC10, PSMD4, SKP1, PSMD13, RPL9, PSMC2, KRT6B, RPL10, NUCLEOLIN, PSMC3, KRT5, HSPH1, RPS24, EMD, RRBP1, SLC25A4, RPS15A, KRT9, RPL29, KRT1, PSMA1, QPCT, PSMD2, PSMD12, IRS4, RPL30, RPL14, SEC16A, HNRNPH3, HSP90AB1, IGF2BP1, DNAJB11, COPG2, RPS4X, RPS15, PSMD8, TAF15, H1-4, PRSS3, GTF2I, SMARCC2, TFG, PSMD1, RPS2, TUBA1C, NPM1, HERC2, YBX3, TIMM23, FTH1, HSPA1L, RPL27, BOLA2, PSMC6, PRDX3, PSMC1, TRMT1L, RARS1, RPL5, EEF1A1, HNRNPF, SLC25A5, RPL7A, RPL3, KPNA2, AP2B1, RPL31, JUP, NSUN2, PABPC1, RPL13, COPA, PSMA2, RPLP2, DDX3X, KRT14, HSPA2, LMNB1, SEMG1, UXT, YBX1, PIH1D1, AHCY, PFDN2, MYBBP1A, KRT19, RPS13, PSMC4, HNRNPK, PIP, MMP2, RPL24, RPL23A, RPL23, NCOA4, FKBP5, RPL17, COPE, DDX39A, COPZ1, ATP1A1, TTN, RPS27, HNRNPU, POLR2E, KRT6A, ATP5F1A, PSMD6, ALB, RPL13A, CDC5L, ABHD10, STRAP, RPS8, RPS3A, LMNA, RUVBL2, RPL8, YAE1, HSPA4, HSPA4L, PSMB2, PSMA6, HSPA6, HSPA1A, PSMD11, TUBB, PSMB5, ARCN1, PABPC4, DDX17, EPRS1, HNRNPD, DDB1, PSMD3, RPA2, KRT16, PSMC5, ATP2A1, RPL18, HSP90B1, PRKDC, DDOST, RPS17, RTCB, KRT8, RPA1, IARS1, KRT10, ILF2, PCBP3, DHX9

Column: pr501005v_si_005.xlsx-HERC2_Fragment_3_Exp2_peptide-Unnamed_11
Caption: pr501005v_si_005.xlsx
Genes (240): QDPR, RPAP3, ILF3, MMP2, RPL24, DHX9, FASN, PSMA2, COPG1, HSPA5, BOLA2, PSMA3, RPL27, PSMA5, COPE, COPG2, KRT10, AIFM1, PABPC4, PSMC1, RPL9, HSP90AA1, HSPA6, PSMD11, PSMB5, PIP, SLC25A4, RPL32, KIFBP, SF3B3, PSMD2, DNAAF10, RPS15, HNRNPH3, AIMP1, TRA2B, RTCB, HSPH1, CKAP4, SEC16A, DSP, LMNB1, C1QBP, HNRNPK, TFG, NUCLEOLIN, RUVBL1, LARS1, KARS1, EMD, IRS4, UXT, RPL8, FKBP8, RPLP2, HNRNPH1, PSMB3, PSMD8, RPL13A, NPM1, HNRNPUL1, H1-4, RPL6, ATP5F1A, PSMD13, RPL29, CDC5L, LMNA, RUVBL2, PSMB7, PSMA6, STRAP, ALB, DARS1, HNRNPU, COPA, PSMC2, RPL12, PSMB4, HNRNPD, RPL23, SSBP1, POLR2E, YBX1, TTN, TNRC6B, HAT1, KRT9, PSMB1, KRT5, PSMC6, RPS4X, DDX39A, PSMD3, RPS15A, PSMD1, HSPA1A, ATP1A1, RPL13, DDX17, SEMG1, RPS24, SLC25A3, GTF2I, RPS8, RPS6, PRKDC, ILF2, TUBB, SYNCRIP, KRT1, HERC2, PPP2CB, DNAJB11, CACYBP, KRT16, DNAJC10, ARCN1, H2BC12, RARS1, PSMC4, HSP90AB1, ATP5F1B, TIMM50, AP2B1, COPB1, MYBBP1A, RPL31, PABPC1, YAE1, RPL17, CAD, PSMD4, HSPA8, KRT8, HSPA4L, RPL5, HNRNPF, PSMB2, YBX3, KRT19, TIMM23, FTH1, RPS2, HNRNPC, PSMD7, KRT6A, FUS, QPCT, DDX3X, RPL21, TUBA1B, COPZ1, PSMD14, SEMG2, VCP, PFDN2, HNRNPA2B1, TUBA1C, RPL10, RCN2, DDOST, RPS17, RPL14, EEF1A1, RPS16, PSMA7, RPL23A, UBB, LGALS3BP, HACD3, PSMA1, JUP, IARS1, PSMD12, KIAA1217, RPS13, PCBD1, HNRNPA3, RPL4, RPL10A, KPNA2, NSUN2, RPA1, ECH1, RPA2, RPLP1, PCBP3, TRMT1L, HNRNPA1, FKBP5, PSMD6, TAF15, RPL3, RPL18, SLC25A5, RPSA, HSP90B1, ATP2A1, SKP1, RRBP1, HSPA1L, IGF2BP1, COPB2, PIH1D1, DDB1, CLTC, RPL30, RPS3, RPS3A, HNRNPAB, HSPA4, RPS23, HSPA2, PSMC5, HSPA9, HNRNPM, PSMC3, SUGT1, RPL7, PABPN1, RPL7A, AHCY, TRAP1, PRSS1, PRSS3, SMARCC2, FTL, RPS7, KRT2, ABHD10, RPS27, KRT6B, EPRS1, NCOA4, RPLP0, CLTCL1, BAG4, KRT14, PRDX3
